Paper: PMC4860090
Source: Rummagene, which extracts columns of genes from supplementary tables. Genes are given as human symbols even where the study used another organism, and not in the table's order.

Column: v1.xml-Table_2-Gene
Genes (9): AKT1 APOC3 CDKN2A CETP FOXO3 IGF1R IL6 SIRT1 TP53
